Source: Rummagene, which extracts columns of genes from supplementary tables. Genes are given as human symbols even where the study used another organism, and not in the table's order.

Genes (5): CYP3A4, DPP4, EP300, MGAM, NR1H4
Column: 41598_2023_Article_38444.pdf-0-Unnamed_0; 41598_2023_38444_MOESM8_ESM.xlsx-Sheet1-Unnamed_1
Caption: the main active constituents and main targets were all < − 7.0 kcal/mol (Table **S8**)  Supplementary Table S8

Genes (1204): AADAT, AAK1, ABAT, ABCB1, ABCB11, ABCC1, ABCC9, ABCG2, ABL1, ACACA, ACACB, ACE, ACE2, ACHE, ACLY, ACP1, ACP3, ACVRL1, ADA, ADAM10, ADAM12, ADAM17, ADAM9, ADAMTS4, ADAMTS5, ADCY1, ADCY10, ADCY5, ADCYAP1R1, ADH1A, ADH1B, ADH1C, ADK, ADORA1, ADORA2A, ADORA2B, ADORA3, ADRA1A, ADRA1B, ADRA1D, ADRA2A, ADRA2B, ADRA2C, ADRB1, ADRB2, ADRB3, ADSS2, AGL, AGPAT2, AGTR1, AGTR2, AHCY, AHCYL1, AHR, AKR1A1, AKR1B1, AKR1B10, AKR1C1, AKR1C2, AKR1C3, AKR1C4, AKT1, AKT2, ALB, ALDH1A1, ALDH2, ALDH3A1, ALDH5A1, ALK, ALOX12, ALOX15, ALOX15B, ALOX5, ALOX5AP, ALPG, ALPL, AMPD2, AMPD3, AMY1A, AMY2A, ANPEP, AOC1, AOC3, APEX1, APP, AR, ARG1, ASF1A, ASIC3, ASNS, ATIC, ATP12A, ATP1A1, AURKA, AURKB, AURKC, AVPR1A, AVPR1B, AVPR2, AXL, BACE1, BACE2, BAD, BBOX1, BCAT2, BCHE, BCL2, BCL2A1, BCL2L1, BDKRB1, BHMT, BIRC2, BIRC5, BLK, BMP1, BMP2K, BMPR1B, BMX, BRAF, BRD2, BRD3, BRD4, BRD9, BRDT, BRS3, BRSK2, BTK, C3AR1, C5AR1, CA1, CA12, CA13, CA14, CA2, CA3, CA4, CA5A, CA5B, CA6, CA7, CA9, CACNA1C, CACNA2D1, CAD, CALCA, CALCRL, CALM1, CAMK2B, CAMKK2, CAPN1, CAPN2, CARM1, CASP1, CASP2, CASP3, CASP4, CASP6, CASP7, CASP8, CASP9, CASR, CBR1, CBX7, CCKAR, CCKBR, CCNA2, CCNB1, CCND3, CCNE1, CCNT1, CCR1, CCR2, CCR3, CCR4, CCR5, CCR8, CD22, CD38, CD81, CDA, CDC25A, CDC25B, CDC25C, CDC45, CDC7, CDK1, CDK19, CDK2, CDK4, CDK5, CDK6, CDK8, CDK9, CEL, CERT1, CES1, CES2, CFB, CFD, CFTR, CHAT, CHEK1, CHEK2, CHIA, CHRM1, CHRM2, CHRM3, CHRM4, CHRM5, CHRNA1, CHRNA3, CHRNA4, CHRNA7, CHUK, CISD1, CIT, CLK1, CLK2, CLK3, CLK4, CMA1, CNOT7, CNR1, CNR2, COMT, CPA1, CPA3, CPB1, CPB2, CPN1, CPT1A, CPT1B, CPT2, CREBBP, CRHR1, CSF1R, CSK, CSNK1A1, CSNK1D, CSNK1E, CSNK1G1, CSNK1G2, CSNK1G3, CSNK2A1, CSNK2A2, CTBP2, CTNNB1, CTRB1, CTRC, CTSA, CTSB, CTSC, CTSD, CTSE, CTSG, CTSH, CTSK, CTSL, CTSS, CTSV, CXCL8, CXCR1, CXCR2, CXCR3, CXCR4, CYP11B1, CYP11B2, CYP17A1, CYP19A1, CYP1A1, CYP1A2, CYP1B1, CYP24A1, CYP26A1, CYP26B1, CYP27A1, CYP2A6, CYP2C19, CYP2C9, CYP2D6, CYP3A4, CYP51A1, CYSLTR1, DAGLA, DAO, DAPK1, DAPK3, DBH, DCTPP1, DDAH1, DDO, DDOST, DDR1, DGAT1, DHFR, DHODH, DLG4, DLK1, DNM1, DNM2, DNMT1, DNMT3B, DNPEP, DNPH1, DOT1L, DPP4, DPP7, DPP8, DPP9, DPYD, DRD1, DRD2, DRD3, DRD4, DRD5, DTYMK, DUSP1, DUSP3, DUT, DYRK1A, DYRK1B, DYRK2, DYRK3, DYRK4, EBP, ECE1, EDNRA, EDNRB, EEF2K, EGFR, EGLN1, EGLN2, EGLN3, EHMT1, EHMT2, EIF2AK1, EIF2AK2, EIF2AK3, EIF4A1, EIF4E, EIF4H, ELANE, ELAVL1, ENGASE, ENPEP, ENPP2, EP300, EPAS1, EPHA2, EPHA4, EPHA5, EPHB2, EPHB4, EPHX1, EPHX2, ERAP2, ERBB2, ERBB4, ERCC5, ERN1, ESR1, ESR2, ESRRA, ESRRB, ESRRG, EZH1, EZH2, EZR, F10, F11, F12, F13A1, F2, F2R, F3, F7, F9, FAAH, FABP1, FABP2, FABP3, FABP4, FABP5, FAP, FARS2, FASN, FBP1, FCER2, FDFT1, FDPS, FEN1, FFAR1, FFAR4, FGF1, FGF2, FGFR1, FGFR2, FGFR3, FGR, FKBP1A, FKBP1B, FKBP4, FKBP5, FLT1, FLT3, FLT4, FOLH1, FOLR1, FOLR2, FPGS, FPR2, FRK, FTO, FUCA1, FURIN, FUT4, FUT7, FYN, G6PD, GAA, GABBR1, GABRA1, GABRA5, GABRR1, GAK, GANAB, GANC, GAPDH, GART, GBA1, GBA2, GCG, GCGR, GCK, GCLC, GDA, GFPT1, GGH, GHSR, GLA, GLB1, GLI1, GLI2, GLO1, GLP1R, GLRA1, GLRA2, GLS, GLUL, GNPAT, GNRHR, GPBAR1, GPER1, GPR119, GPR17, GPR18, GPR35, GPR55, GPR84, GRB2, GRIA1, GRIA2, GRIA4, GRIK1, GRIK2, GRIK3, GRIK5, GRIN1, GRK1, GRK2, GRK3, GRK4, GRK5, GRK6, GRK7, GRM1, GRM2, GRM3, GRM4, GRM5, GRM6, GRM7, GRM8, GSK3A, GSK3B, GSR, GSTA1, GSTA2, GSTK1, GSTM1, GSTM2, GSTP1, GUSB, GYS1, GZMB, HAAO, HAO1, HAO2, HASPIN, HCAR2, HCAR3, HCK, HCRTR1, HCRTR2, HDAC1, HDAC10, HDAC11, HDAC2, HDAC3, HDAC4, HDAC5, HDAC6, HDAC7, HDAC8, HDAC9, HEXA, HEXB, HGFAC, HIF1A, HIF1AN, HK1, HK2, HLA-A, HLA-DRB1, HMGCR, HMOX1, HNF4A, HPGD, HPGDS, HPRT1, HPSE, HRAS, HRH1, HRH2, HRH3, HRH4, HSD11B1, HSD11B2, HSD17B1, HSD17B14, HSD17B2, HSD17B3, HSP90AA1, HSP90AB1, HSP90B1, HSPA1A, HSPA5, HSPA8, HTR1A, HTR1B, HTR1D, HTR1E, HTR2A, HTR2B, HTR2C, HTR3A, HTR4, HTR5A, HTR6, HTR7, HTT, ICAM1, ICMT, IDE, IDH1, IDO1, IGF1R, IGF2R, IGFBP1, IGFBP2, IGFBP3, IGFBP4, IGFBP5, IGFBP6, IKBKB, IKBKE, IL1B, IL2, IL6, IL6ST, ILK, IMPDH1, IMPDH2, INMT, INSR, IRAK3, IRAK4, ITGA2, ITGA3, ITGAL, ITGAV, ITK, ITPR1, JAK1, JAK2, JAK3, JMJD1C, JUN, KAT2B, KAT5, KCNA3, KCNA5, KCNH2, KCNJ1, KCNJ11, KCNK2, KCNMA1, KCNN4, KDM1A, KDM2A, KDM2B, KDM3A, KDM4A, KDM4B, KDM4C, KDM4D, KDM4E, KDM5A, KDM5B, KDM5C, KDM6B, KDM7A, KDR, KHK, KIF11, KIF20A, KISS1R, KIT, KLK1, KLK2, KLK3, KLK5, KLK7, KLKB1, KMO, KMT2A, KYAT1, KYAT3, KYNU, L3MBTL3, LANCL2, LAP3, LCK, LDHA, LDHB, LGALS3, LGALS4, LGALS7, LGALS8, LGALS9, LGMN, LIG1, LIMK1, LIMK2, LIPA, LIPE, LNPEP, LPAR4, LRRK2, LSS, LTA4H, LTB4R, LYN, LYPLA1, LYPLA2, MAG, MALT1, MAN1B1, MAOA, MAOB, MAP2, MAP2K1, MAP2K2, MAP2K3, MAP2K4, MAP2K7, MAP3K11, MAP3K12, MAP3K14, MAP3K19, MAP3K20, MAP3K5, MAP3K7, MAP3K8, MAP3K9, MAP4K4, MAPK1, MAPK10, MAPK14, MAPK3, MAPK8, MAPK9, MAPKAPK2, MAPKAPK5, MAPT, MAST3, MB, MC1R, MC4R, MC5R, MCHR1, MCL1, MDH2, MDM2, MDM4, MELK, MERTK, MET, METAP1, METAP2, MGAM, MGLL, MGMT, MIF, MKNK1, MKNK2, MLNR, MLYCD, MME, MMEL1, MMP1, MMP10, MMP12, MMP13, MMP14, MMP15, MMP16, MMP2, MMP26, MMP3, MMP7, MMP8, MMP9, MPEG1, MPG, MPI, MPL, MPO, MT-CO2, MT-ND4, MTAP, MTNR1A, MTNR1B, MTOR, MYLK, NAAA, NAALAD2, NAE1, NAMPT, NAT1, NEK1, NEK2, NEK6, NEU2, NEU3, NEU4, NFE2L2, NFKB1, NGFR, NISCH, NMUR2, NOD2, NOS1, NOS2, NOS3, NOTUM, NOX4, NPC1, NPC1L1, NPY1R, NPY5R, NQO1, NQO2, NR0B2, NR1H2, NR1H3, NR1H4, NR1I2, NR1I3, NR3C1, NR3C2, NR4A1, NRP1, NTRK1, NTRK2, NTRK3, NTSR1, NTSR2, NUAK1, NUDT1, OAT, ODC1, OGA, OGFRL1, OPRD1, OPRK1, OPRL1, OPRM1, OTC, OXER1, OXSR1, OXTR, P2RX1, P2RX3, P2RX7, P2RY1, P2RY12, P2RY2, P2RY4, P2RY6, P4HA1, P4HTM, PABPC1, PAH, PAK1, PAK2, PAK3, PAM, PANK3, PARP1, PARP10, PARP14, PARP15, PARP2, PARP3, PBK, PBRM1, PCNA, PCSK6, PCSK7, PDCD4, PDE10A, PDE2A, PDE3A, PDE3B, PDE4A, PDE4B, PDE4C, PDE4D, PDE5A, PDE6A, PDE6D, PDE7A, PDE7B, PDE8B, PDE9A, PDF, PDGFRA, PDGFRB, PDK1, PDPK1, PEPD, PER2, PFKFB3, PFKFB4, PGA5, PGC, PGD, PGF, PGK1, PGR, PHF8, PHLPP2, PI4KB, PIK3C2A, PIK3C2B, PIK3C2G, PIK3C3, PIK3CA, PIK3CB, PIK3CD, PIK3CG, PIK3R1, PIM1, PIM2, PIM3, PIN1, PIP4K2C, PIP5K1C, PITRM1, PKM, PKN1, PLA2G10, PLA2G1B, PLA2G2A, PLA2G2C, PLA2G2D, PLA2G4A, PLA2G4B, PLA2G5, PLA2G7, PLAA, PLAT, PLAU, PLAUR, PLD1, PLEC, PLG, PLK1, PLK4, PNMT, PNP, PNPO, POLA1, POLB, POLD1, POLG, PON1, PPARA, PPARD, PPARG, PPIA, PPM1A, PPM1B, PPP1CA, PPP1CC, PPP2CA, PPP2R5A, PPP3CA, PPP5C, PREP, PRF1, PRKAB1, PRKACA, PRKCA, PRKCB, PRKCD, PRKCE, PRKCG, PRKCH, PRKCI, PRKCQ, PRKCZ, PRKD1, PRKD3, PRKDC, PRMT1, PRMT6, PRMT8, PRSS1, PSMB1, PSMB2, PSMB5, PSMB8, PSMG3, PTAFR, PTGDR, PTGDR2, PTGER1, PTGER2, PTGER3, PTGER4, PTGES, PTGES2, PTGFR, PTGIR, PTGS1, PTGS2, PTK2, PTK2B, PTK6, PTP4A1, PTP4A2, PTP4A3, PTPA, PTPN1, PTPN11, PTPN2, PTPN22, PTPN6, PTPRA, PTPRB, PTPRC, PTPRF, PTPRG, PTPRS, PYGB, PYGL, PYGM, QDPR, QPCT, RAC1, RAF1, RAPGEF4, RARA, RARB, RARG, RASGRP1, RASGRP3, RBP4, RELA, REN, RET, RGS4, RHOA, RIPK2, RNASEH1, RNASEL, RNPEP, ROCK1, ROCK2, RORA, RORB, RORC, RPA1, RPS6KA1, RPS6KA3, RPS6KA5, RPS6KA6, RPS6KB1, RXRA, RXRB, RXRG, S1PR1, S1PR2, S1PR3, S1PR4, S1PR5, SAE1, SCARB1, SCD, SCN10A, SCN4A, SCN5A, SCN9A, SCNN1A, SELE, SELL, SELP, SENP1, SERPINA6, SERPINE1, SERPINH1, SETDB1, SF3B3, SFRP1, SGK1, SHBG, SHH, SI, SIGMAR1, SIRT1, SIRT2, SIRT3, SLC10A1, SLC10A2, SLC13A5, SLC15A1, SLC16A1, SLC16A3, SLC18A2, SLC18A3, SLC19A1, SLC1A1, SLC1A2, SLC1A3, SLC1A5, SLC22A12, SLC22A2, SLC22A3, SLC22A6, SLC25A20, SLC28A2, SLC28A3, SLC29A1, SLC2A1, SLC33A1, SLC46A1, SLC47A1, SLC47A2, SLC5A1, SLC5A2, SLC5A4, SLC5A7, SLC6A1, SLC6A11, SLC6A12, SLC6A13, SLC6A2, SLC6A3, SLC6A4, SLC6A9, SLC7A11, SLC7A5, SLC9A1, SLC9A2, SLCO1B1, SMARCA2, SMARCA4, SMO, SMYD2, SNCA, SOAT1, SOAT2, SORD, SORT1, SPHK1, SPHK2, SPSB2, SQLE, SRC, SRD5A1, SRD5A2, SREBF2, SRPK1, SSTR1, SSTR2, SSTR3, SSTR4, SSTR5, ST3GAL3, ST6GAL1, STAT1, STAT3, STAT6, STK16, STK26, STK3, STS, SUV39H1, SYK, TAAR1, TAAR5, TACR1, TACR2, TACR3, TAOK1, TARS1, TAS2R31, TBK1, TBXA2R, TBXAS1, TDO2, TDP1, TDP2, TEK, TERT, TGFBR1, TGM2, TH, THRA, THRB, TK1, TKT, TLR4, TLR7, TLR9, TMPRSS15, TNF, TNK2, TNKS, TNKS2, TNNI3K, TOP1, TOP2A, TP53, TPMT, TPO, TRAP1, TREH, TRHR, TRIM24, TRPA1, TRPM2, TRPM6, TRPM8, TRPV1, TRPV3, TRPV4, TSPO, TTK, TTL, TTR, TUBB1, TUBB3, TXK, TXN, TYK2, TYMP, TYMS, TYR, TYRO3, UCHL1, UGCG, UGT2B7, UNG, UPP1, USP10, USP13, UTS2R, VCAM1, VCP, VDR, VEGFA, WDR5, WEE1, XDH, XIAP, XPNPEP1, XPNPEP2, YARS1, YES1, YWHAG, ZAP70
Column: 41598_2023_38444_MOESM2_ESM.xlsx-Sheet1-Unnamed_4
Caption: could act on were predicted via the SEA and STP databases (Tables S1 and **S2**)  Supplementary Table S2

Genes (746): ABAT, ABCB1, ABCB11, ABCC1, ABCC9, ABCG2, ABL1, ACACB, ACE, ACE2, ACHE, ACLY, ACP1, ADA, ADAM12, ADAMTS4, ADAMTS5, ADCY5, ADH1A, ADH1B, ADH1C, ADK, ADORA1, ADORA2A, ADRA2B, ADRA2C, ADRB2, ADRB3, AGL, AHR, AKR1A1, AKR1B1, AKR1B10, AKR1C1, AKR1C2, AKR1C3, AKR1C4, AKT1, AKT2, ALB, ALDH1A1, ALDH2, ALDH3A1, ALDH5A1, ALK, ALOX12, ALOX15B, ALPG, ALPL, AMPD2, AMY1A, AMY2A, ANPEP, AOC1, AOC3, APEX1, APP, AR, ARG1, ASIC3, ATIC, ATP12A, AURKB, AURKC, AVPR1A, AVPR2, AXL, BACE1, BAD, BBOX1, BCHE, BCL2A1, BHMT, BMP1, BRAF, BRS3, C3AR1, CA1, CA12, CA13, CA14, CA3, CA4, CA5A, CA5B, CA6, CA7, CA9, CAD, CALM1, CAMK2B, CAMKK2, CAPN1, CAPN2, CARM1, CASP1, CASP3, CASP4, CASP6, CASP7, CASP8, CASP9, CBR1, CBX7, CCKAR, CCKBR, CCNA2, CCNT1, CCR2, CCR4, CD38, CD81, CDA, CDC25A, CDC25B, CDC25C, CDC45, CDK1, CDK5, CDK6, CDK8, CES1, CES2, CFB, CFTR, CHAT, CHEK1, CHIA, CHRM1, CHRM2, CHRM3, CHRM4, CHRM5, CHRNA1, CHRNA3, CHRNA4, CHRNA7, CISD1, CLK1, CMA1, CNOT7, CNR1, CNR2, COMT, CPA1, CPB1, CPB2, CPN1, CPT2, CREBBP, CSK, CSNK2A1, CSNK2A2, CTBP2, CTRB1, CTRC, CTSA, CTSB, CTSC, CTSD, CTSE, CTSG, CTSH, CTSK, CTSL, CTSS, CTSV, CXCL8, CXCR1, CXCR3, CYP11B1, CYP11B2, CYP17A1, CYP19A1, CYP1A1, CYP1A2, CYP1B1, CYP24A1, CYP26A1, CYP26B1, CYP2A6, CYP2C19, CYP2C9, CYP2D6, CYP51A1, CYSLTR1, DAGLA, DAO, DAPK1, DBH, DDAH1, DDO, DDOST, DHFR, DHODH, DLG4, DNM1, DNPEP, DPP7, DPP8, DPP9, DPYD, DRD1, DRD2, DRD3, DRD4, DRD5, DUSP3, DYRK1A, DYRK1B, DYRK3, EBP, ECE1, EDNRA, EDNRB, EGFR, EGLN1, EGLN2, EGLN3, EIF4H, ELANE, ELAVL1, ENPEP, EPHA2, EPHA4, EPHA5, EPHB2, EPHX1, EPHX2, ERAP2, ERCC5, ERN1, ESR1, ESR2, ESRRA, ESRRG, EZR, F10, F11, F2, F3, F7, FAAH, FABP1, FABP3, FABP4, FABP5, FAP, FDFT1, FDPS, FEN1, FFAR1, FFAR4, FGF1, FGF2, FKBP1A, FLT3, FOLH1, FOLR1, FOLR2, FPGS, FPR2, FTO, FUCA1, FURIN, FUT4, FYN, G6PD, GAA, GABBR1, GABRA1, GABRA5, GABRR1, GANC, GAPDH, GART, GBA1, GCLC, GDA, GFPT1, GGH, GHSR, GLA, GLB1, GLI1, GLI2, GLO1, GLS, GNPAT, GPBAR1, GPR17, GPR18, GPR35, GPR55, GPR84, GRB2, GRIA1, GRIA2, GRIA4, GRIK1, GRIK2, GRIK3, GRIK5, GRIN1, GRK6, GRM1, GRM2, GRM3, GRM4, GRM6, GRM8, GSK3B, GSR, GSTA1, GSTA2, GSTK1, GSTP1, GUSB, HCAR2, HCAR3, HCK, HCRTR1, HCRTR2, HDAC1, HDAC10, HDAC11, HDAC2, HDAC3, HDAC4, HDAC5, HDAC6, HDAC7, HDAC8, HDAC9, HEXA, HEXB, HGFAC, HIF1A, HIF1AN, HK2, HLA-A, HMGCR, HMOX1, HNF4A, HPGDS, HPRT1, HPSE, HRAS, HRH2, HSD11B2, HSD17B1, HSD17B14, HSD17B2, HSD17B3, HSP90AA1, HSP90B1, HSPA1A, HSPA5, HTR1B, HTR1D, HTR1E, HTR2A, HTR2B, HTR2C, HTR4, HTR5A, HTR6, HTT, ICMT, IDE, IDO1, IGF1R, IGF2R, IGFBP1, IGFBP2, IGFBP5, IGFBP6, IL1B, IL2, IL6, IL6ST, IMPDH1, IMPDH2, INSR, ITGA2, ITGAV, JUN, KAT2B, KCNA3, KCNJ11, KCNMA1, KCNN4, KDM1A, KDM2A, KDM2B, KDM3A, KDM4A, KDM4B, KDM4C, KDM4D, KDM4E, KDM5A, KDM5B, KDM6B, KDM7A, KDR, KIF11, KIF20A, KISS1R, KLK1, KLK2, KLK3, KLK5, KLK7, KLKB1, KMO, KYAT3, KYNU, L3MBTL3, LANCL2, LAP3, LCK, LDHA, LDHB, LGALS3, LGALS4, LGALS8, LGALS9, LGMN, LIG1, LIPA, LNPEP, LPAR4, LTA4H, LTB4R, LYPLA1, LYPLA2, MAG, MAOB, MAP2K1, MAP2K7, MAP3K7, MAPK1, MAPK14, MAPK8, MAPK9, MAPT, MB, MC1R, MC4R, MC5R, MCL1, MDH2, MDM4, MET, METAP1, METAP2, MGLL, MIF, MLYCD, MME, MMP1, MMP10, MMP12, MMP13, MMP14, MMP15, MMP16, MMP2, MMP26, MMP3, MMP7, MMP8, MMP9, MPEG1, MPG, MPL, MPO, MT-ND4, MTNR1A, MTNR1B, MYLK, NAAA, NAALAD2, NAE1, NAMPT, NEK2, NEK6, NEU3, NFE2L2, NFKB1, NGFR, NMUR2, NOD2, NOS1, NOS2, NOS3, NOX4, NPC1, NPC1L1, NPY1R, NPY5R, NQO1, NQO2, NR0B2, NR1H2, NR1H3, NR3C1, NR4A1, NTSR1, NUAK1, ODC1, OGA, OPRD1, OPRK1, OPRM1, OTC, P2RX1, P2RY12, P4HA1, P4HTM, PAK1, PAM, PARP1, PARP10, PARP14, PARP15, PARP3, PCNA, PCSK6, PCSK7, PDCD4, PDE4B, PDE4D, PDE5A, PDE6A, PDK1, PEPD, PFKFB3, PFKFB4, PGF, PHF8, PHLPP2, PIK3C2A, PIK3CG, PIK3R1, PIM1, PIM3, PIN1, PIP5K1C, PKM, PKN1, PLA2G10, PLA2G1B, PLA2G2A, PLA2G2C, PLA2G2D, PLA2G4A, PLA2G4B, PLA2G5, PLA2G7, PLAA, PLAT, PLAU, PLAUR, PLEC, PLG, PNP, PNPO, POLA1, PON1, PPARA, PPARD, PPARG, PPIA, PPM1B, PREP, PRKAB1, PRKCA, PRKCB, PRKCE, PRKCG, PRKCH, PRKD1, PRSS1, PSMB1, PSMB2, PSMB5, PSMB8, PTAFR, PTGER1, PTGER2, PTGER3, PTGER4, PTGES, PTGFR, PTGIR, PTGS1, PTGS2, PTK2, PTPN1, PTPN11, PTPN2, PTPN22, PTPN6, PTPRA, PTPRB, PTPRC, PTPRF, PTPRG, PTPRS, PYGB, PYGL, PYGM, QDPR, RAPGEF4, RARA, RARB, RARG, RASGRP1, RBP4, RELA, REN, RHOA, RNASEH1, RNPEP, RORA, RPA1, RPS6KA3, RXRA, RXRB, RXRG, S1PR1, S1PR2, S1PR4, S1PR5, SCN4A, SCN5A, SCNN1A, SELE, SELL, SELP, SENP1, SERPINA6, SGK1, SHBG, SHH, SI, SIGMAR1, SIRT1, SIRT2, SIRT3, SLC10A1, SLC10A2, SLC13A5, SLC15A1, SLC16A3, SLC18A2, SLC18A3, SLC19A1, SLC1A1, SLC1A3, SLC1A5, SLC22A12, SLC22A6, SLC25A20, SLC28A3, SLC2A1, SLC46A1, SLC47A1, SLC47A2, SLC5A2, SLC5A4, SLC6A11, SLC6A12, SLC6A2, SLC6A3, SLC6A4, SLC7A11, SLC7A5, SLC9A1, SLCO1B1, SMARCA2, SNCA, SOAT1, SPHK1, SPSB2, SRD5A1, SRD5A2, SREBF2, SSTR1, SSTR2, SSTR3, SSTR4, SSTR5, ST3GAL3, ST6GAL1, STAT1, STAT3, STAT6, STK3, STS, SYK, TAAR1, TAAR5, TACR1, TACR2, TACR3, TAS2R31, TBXA2R, TBXAS1, TDO2, TDP1, TDP2, TERT, TGM2, TH, THRA, THRB, TLR4, TLR9, TMPRSS15, TNKS, TNKS2, TOP1, TOP2A, TPMT, TRPM2, TRPM8, TRPV1, TSPO, TTR, TUBB1, TYMS, TYR, UCHL1, UGT2B7, UTS2R, VDR, VEGFA, WEE1, XDH, XIAP, XPNPEP1, XPNPEP2, YWHAG
Column: 41598_2023_38444_MOESM5_ESM.xlsx-Sheet_1-Unnamed_1
Caption: considered the crucial genes of intestinal microbiota metabolites that affect depression (Fig. 5) (Table **S5**)  Supplementary Table S5

Genes (44): ACVRL1, ADORA3, ADRB1, ALOX15, ALOX5, CA2, CASR, CCR8, CD22, CDK9, CPA3, CYP3A4, DPP4, ENPP2, EP300, ESRRB, F12, F13A1, FCER2, FUT7, GSTM1, HAO1, HK1, HRH4, HTR1A, IGFBP3, IGFBP4, KCNA5, KDM5C, MAOA, MGAM, MMEL1, NR1H4, NR3C2, OXER1, PDGFRA, PGD, POLB, PTGDR2, S1PR3, SERPINE1, SLC1A2, SLC22A3, SLC5A1
Column: 41598_2023_38444_MOESM5_ESM.xlsx-Sheet_1-Unnamed_3
Caption: considered the crucial genes of intestinal microbiota metabolites that affect depression (Fig. 5) (Table **S5**)  Supplementary Table S5

Genes (687): ABCC4, ABCC8, ABCC9, ABCD2, ABCG2, ABL1, ACACB, ACE, ACE2, ACER2, ACKR3, ACLY, ACMSD, ADA, ADCY5, ADH1A, ADH1B, ADH5, ADH7, ADK, ADRB1, ADRB2, ADRB3, AGL, AHR, AKT1, AKT2, AKT3, ALDH2, ALDH5A1, ALK, AMD1, AMPD2, AMY1A, AOC1, AOC2, AOC3, APEX1, APH1A, APH1B, ASAH1, ASIC3, ATG4B, AURKB, AURKC, AVPR2, AXL, BACE1, BAD, BAZ2A, BCL6, BHMT, BHMT2, BMP1, BMP4, BRAF, BRCA1, BRS3, C3AR1, C6orf58, CALM1, CARM1, CASP1, CASP3, CASP4, CASP5, CASP6, CASP7, CASP8, CASP9, CASR, CBR1, CBS, CBX4, CBX7, CCKAR, CCKBR, CCN6, CCNA2, CCNC, CCNT1, CCR2, CCR4, CCR8, CCR9, CD22, CD38, CD4, CD69, CD81, CDC42, CDC42BPA, CDC42BPB, CDC45, CDK1, CDK13, CDK14, CDK15, CDK18, CDK5, CDK6, CDK8, CDK9, CDKL5, CDYL2, CELA1, CERT1, CFB, CFTR, CHEK1, CHIA, CILK1, CISD1, CLK1, CMA1, CNOT7, CNR1, CNR2, COMT, CPT1C, CPT2, CREB1, CRYAB, CSK, CSNK2B, CSTA, CTBP2, CTH, CTRB1, CTRC, CTSA, CTSE, CTSG, CTSV, CXCL12, CXCL8, CXCR1, CXCR3, CYCS, CYP21A2, CYTH3, DAO, DAPK1, DAPK2, DDAH1, DDOST, DHCR7, DHFR, DLG4, DNPEP, DNTT, DPP4, DPP7, DPP8, DPP9, DPYD, DRD1, DRD2, DRD3, DRD4, DRD5, DUS3L, DYRK3, EBP, EBPL, ECE1, EDNRA, EDNRB, EEF1A1, EGFR, EGLN1, EGLN2, EGLN3, ELAVL1, ENPP2, EP300, EPHA1, EPHA2, EPHA3, EPHA4, EPHA5, EPHA6, EPHA7, EPHA8, EPHB1, EPHB2, EPHB3, EPHB6, EPOR, ERAP1, ERAP2, ERCC1, ERCC4, ERCC5, ERN1, ESR1, ESR2, ESRRA, ESRRB, ESRRG, F13A1, FAAH, FAAH2, FABP1, FABP4, FABP5, FADS1, FCER2, FDPS, FEN1, FFAR1, FFAR4, FGF1, FGF2, FLT3, FNTA, FNTB, FOLH1, FOLR1, FOLR2, FOS, FPR1, FPR2, FSHR, FTO, FURIN, FUT4, FUT7, FYN, G6PC1, G6PD, GAA, GALE, GALR1, GANC, GFPT1, GGH, GGPS1, GHSR, GLI1, GLI2, GLRA3, GLRB, GNAI1, GNAI3, GNAO1, GNPAT, GPR17, GPR18, GPR34, GPR35, GPR55, GPR84, GPR88, GRB2, GRIA1, GRIA2, GRIA3, GRIA4, GRIK1, GRIK2, GRIK3, GRIK4, GRIK5, GRK6, GRM1, GRM2, GRM3, GRM4, GRM6, GRM8, GRPR, GSAP, GSK3B, GSTA1, GSTA2, GSTK1, GSTM1, GSTO1, GSTP1, GSX1, H1-0, HAGH, HAO1, HCAR2, HCAR3, HCK, HCN4, HCRTR1, HDAC1, HDAC2, HDAC3, HDAC4, HDAC5, HDAC6, HDAC7, HDAC8, HDAC9, HEXA, HEXB, HGFAC, HIF1A, HK1, HK2, HKDC1, HLA-A, HMGB1, HMOX1, HNF4A, HPGDS, HPRT1, HPSE, HRH2, HRH4, HTT, ICMT, IDE, IGF1R, IGF2R, IGFBP2, IGFBP3, IGFBP4, IGFBP5, IGFBP6, IKBKG, IL1B, IL2, IL2RA, IL6, INSR, JUN, KAT2A, KAT2B, KAT8, KCNA1, KCNA2, KCNA3, KCNA5, KCNB1, KCND3, KCNK3, KCNK9, KCNN4, KCNQ2, KDM1A, KDM2A, KDM2B, KDM3A, KDM4A, KDM4B, KDM4C, KDM4D, KDM4E, KDM5A, KDM5B, KDM5C, KDM6B, KDM7A, KEAP1, KIF11, KLF5, KLK1, KLK14, KLK2, KLK3, KLK4, KLK5, KLK6, KLK7, KLK8, KLKB1, KMO, KYAT3, KYNU, LCK, LDHA, LDHB, LDLR, LGMN, LOXL2, LOXL3, LOXL4, LPAR1, LPAR2, LPAR3, LPAR4, LPAR5, LPAR6, LRP6, LY96, MAG, MAGI3, MAK, MAP2, MAPT, MAX, MBTD1, MC3R, MC4R, MC5R, MCAT, MCL1, MDM4, MEP1B, MET, MGA, MGLL, MIF, MITF, MMEL1, MMP1, MMP10, MMP11, MMP12, MMP13, MMP14, MMP15, MMP16, MMP17, MMP2, MMP25, MMP26, MMP3, MMP7, MMP8, MMP9, MPEG1, MPL, MYG1, MYLK, MYOC, NAAA, NAGA, NAMPT, NCEH1, NCOA1, NCOR1, NCOR2, NDUFAF1, NEK2, NEK6, NFKB1, NLRP1, NLRP3, NMBR, NMUR1, NMUR2, NOD1, NOD2, NOS1, NOS2, NOS3, NOX1, NOX4, NPC1, NPFFR1, NPFFR2, NPR1, NPR3, NPY1R, NPY4R, NPY5R, NQO1, NQO2, NR0B1, NR0B2, NR1H2, NR1H3, NR1H4, NR3C1, NR3C2, NR4A1, NR4A2, NSD2, NT5C3A, NUAK1, OGA, OPRD1, OPRK1, OPRM1, OTC, OXER1, P2RX1, P2RX4, P2RY10, P2RY12, P2RY14, P4HA1, P4HB, P4HTM, PADI1, PADI2, PADI3, PADI4, PADI6, PAK1, PAK4, PAOX, PARP1, PARP3, PARP4, PASK, PCNA, PCSK1, PCSK2, PCSK5, PCSK6, PCSK7, PDCD4, PDE4B, PDE4D, PDE5A, PDE6A, PDK1, PDK3, PDK4, PEPD, PGAM1, PGF, PHF8, PHGDH, PI4KA, PIM1, PIM3, PIMREG, PIN1, PIN4, PIR, PKN1, PLAT, PLAUR, PLCG1, PLCG2, PLEC, PNPO, POLH, POLI, POLK, PON1, PPARA, PPARD, PPARG, PPIA, PPIB, PPID, PPIG, PPM1B, PRKX, PRSS3, PRSS8, PRTN3, PSENEN, PSMA8, PTAFR, PTGES, PTK2, PTPN2, PTPRA, PTPRB, PTPRC, PTPRF, PTPRG, PTPRS, PYGB, PYGL, PYGM, QDPR, QPCTL, QRFPR, RAD51, RARA, RARB, RARG, RCE1, RCOR3, RGS8, RHOA, RIPK1, RNH1, RORA, RRM1, RXFP2, RXRA, RXRB, RXRG, S100B, S1PR1, S1PR2, S1PR3, S1PR4, S1PR5, SCN2A, SCN4A, SCN5A, SELL, SENP1, SENP6, SENP7, SENP8, SERPINE1, SGK1, SGK2, SGMS2, SHBG, SHC1, SHH, SLC10A1, SLC10A2, SLC12A7, SLC18A2, SLC18A3, SLC25A6, SLC2A4, SLC37A4, SLC46A1, SLC8B1, SMAD3, SOAT1, SPHK1, SPSB2, SSR1, SSR2, SSR3, SSR4, ST14, ST3GAL3, ST6GAL1, STAT1, STAT3, STAT6, STK11, STK3, STS, TAAR1, TAAR5, TAB1, TACR1, TACR2, TACR3, TADA2B, TAOK3, TAS2R14, TAS2R31, TBXAS1, TCF4, TERT, TF, TGM2, THRB, TLR1, TLR2, TLR4, TLR8, TLR9, TMPRSS15, TNKS, TNKS2, TNNC1, TNNI3, TNNT2, TOP1, TOP2A, TPH1, TPH2, TPMT, TRAPPC14, TRHDE, TRPM2, TRPM5, TRPM8, TRPV1, TSPO, TXNRD1, TYRP1, UBA1, UCHL1, UMPS, UQCRB, VDR, VEGFA, VHL, VIPR2, VRK2, WEE1, XDH, XIAP, XPO1
Column: 41598_2023_38444_MOESM1_ESM.xlsx-Sheet1-Unnamed_4
Caption: that metabolites could act on were predicted via the SEA and STP databases (Tables **S1**)  Supplementary Table S1

Genes (1249): ABAT, ABCB1, ABCB11, ABCC1, ABCC2, ABCC3, ABCC4, ABCC8, ABCC9, ABCG2, ABL1, ACACB, ACE, ACE2, ACER2, ACHE, ACKR3, ACLY, ACMSD, ACP1, ACP3, ACVR2A, ACVR2B, ACVRL1, ADA, ADAM12, ADAMTS4, ADAMTS5, ADCY5, ADH1A, ADH1B, ADH1C, ADH5, ADH7, ADK, ADORA1, ADORA2A, ADORA3, ADRA2B, ADRA2C, ADRB1, ADRB2, ADRB3, ADSS2, AGBL2, AGER, AGL, AHR, AKR1A1, AKR1B1, AKR1B10, AKR1C1, AKR1C2, AKR1C3, AKR1C4, AKT1, AKT1S1, AKT2, AKT3, ALB, ALDH1A1, ALDH1A2, ALDH1A3, ALDH1B1, ALDH2, ALDH3A1, ALDH5A1, ALK, ALOX12, ALOX15, ALOX15B, ALOX5, ALPG, ALPI, ALPL, AMDHD2, AMPD2, AMY1A, AMY2A, ANPEP, ANTXR2, AOC1, AOC2, AOC3, APEX1, APH1A, APH1B, APOBEC3A, APOBEC3G, APP, AR, ARG1, ARG2, ASAH1, ASIC3, ATG4B, ATIC, ATP12A, AURKB, AURKC, AVPR1A, AVPR2, AXL, B4GALT1, BACE1, BAD, BAZ2A, BBOX1, BCHE, BCL2A1, BCL2L2, BCL6, BHMT, BHMT2, BMP1, BMP4, BRAF, BRCA1, BRS3, C3AR1, C9, CA1, CA12, CA13, CA14, CA2, CA3, CA4, CA5A, CA5B, CA6, CA7, CA9, CACNA1A, CACNA1D, CACNA1G, CACNA1H, CACNA1I, CACNA1S, CACNB1, CACNG8, CAD, CALM1, CAMK2A, CAMK2B, CAMK2D, CAMK4, CAMKK2, CAPN1, CAPN2, CAPNS1, CARM1, CASP1, CASP10, CASP3, CASP4, CASP5, CASP6, CASP7, CASP8, CASP9, CASR, CBR1, CBS, CBX4, CBX7, CCKAR, CCKBR, CCNA2, CCNC, CCNT1, CCR2, CCR4, CCR8, CCR9, CD22, CD38, CD4, CD69, CD81, CDA, CDC25A, CDC25B, CDC25C, CDC42, CDC42BPA, CDC42BPB, CDC45, CDK1, CDK13, CDK14, CDK15, CDK18, CDK5, CDK5R1, CDK6, CDK8, CDK9, CDKL5, CDYL2, CELA1, CERT1, CES1, CES2, CFB, CFTR, CHAT, CHEK1, CHIA, CHRM1, CHRM2, CHRM3, CHRM4, CHRM5, CHRNA1, CHRNA10, CHRNA3, CHRNA4, CHRNA5, CHRNA7, CHRNA9, CHRNB1, CHRNB2, CHRNB4, CHRND, CHRNG, CILK1, CISD1, CLK1, CMA1, CNOT7, CNR1, CNR2, COMT, COXFA4, COXFA4L2, CPA1, CPA3, CPB1, CPB2, CPN1, CPT2, CRACR2A, CREB1, CREBBP, CRYAB, CSK, CSNK1A1L, CSNK2A1, CSNK2A2, CSNK2B, CTBP2, CTDSP1, CTH, CTRB1, CTRC, CTSA, CTSB, CTSC, CTSD, CTSE, CTSG, CTSH, CTSK, CTSL, CTSS, CTSV, CXCL12, CXCL8, CXCR1, CXCR3, CYCS, CYP11B1, CYP11B2, CYP17A1, CYP19A1, CYP1A1, CYP1A2, CYP1B1, CYP24A1, CYP26A1, CYP26B1, CYP2A6, CYP2B6, CYP2C19, CYP2C8, CYP2C9, CYP2D6, CYP3A4, CYP4F2, CYP51A1, CYSLTR1, CYSLTR2, DAGLA, DAO, DAPK1, DAPK2, DBH, DDAH1, DDO, DDOST, DHCR24, DHCR7, DHFR, DHODH, DLG4, DNM1, DNPEP, DNTT, DPP4, DPP7, DPP8, DPP9, DPYD, DRD1, DRD2, DRD3, DRD4, DRD5, DSTYK, DUSP22, DUSP3, DYRK1A, DYRK1B, DYRK3, EBP, EBPL, ECE1, EDNRA, EDNRB, EEF1A1, EEF1A2, EGFR, EGLN1, EGLN2, EGLN3, EIF4A3, EIF4H, ELANE, ELAVL1, ELAVL3, ENPEP, ENPP2, EP300, EPHA1, EPHA2, EPHA3, EPHA4, EPHA5, EPHA6, EPHA7, EPHA8, EPHB1, EPHB2, EPHB3, EPHB6, EPHX1, EPHX2, EPOR, ERAP1, ERAP2, ERCC1, ERCC4, ERCC5, ERN1, ESR1, ESR2, ESRRA, ESRRB, ESRRG, EZR, F10, F11, F12, F13A1, F2, F3, F7, FAAH, FAAH2, FABP1, FABP3, FABP4, FABP5, FADS1, FAP, FCER2, FDFT1, FDPS, FEN1, FFAR1, FFAR4, FGF1, FGF2, FKBP1A, FLT3, FNTA, FNTB, FOLH1, FOLR1, FOLR2, FOS, FPGS, FPR1, FPR2, FPR3, FSHR, FTO, FUCA1, FURIN, FUT4, FUT7, FYN, G6PC1, G6PD, GAA, GABBR1, GABBR2, GABRA1, GABRA2, GABRA3, GABRA4, GABRA5, GABRA6, GABRB1, GABRB2, GABRB3, GABRD, GABRG2, GABRQ, GABRR1, GALE, GALR1, GANC, GAPDH, GART, GBA1, GCLC, GDA, GFER, GFPT1, GGH, GGPS1, GHSR, GJB2, GLA, GLB1, GLI1, GLI2, GLO1, GLRA3, GLRB, GLS, GNAI1, GNAI3, GNAO1, GNB1, GNG2, GNPAT, GPBAR1, GPR139, GPR142, GPR17, GPR174, GPR18, GPR183, GPR34, GPR35, GPR55, GPR84, GPR88, GRB2, GRIA1, GRIA2, GRIA3, GRIA4, GRIK1, GRIK2, GRIK3, GRIK5, GRIN1, GRIN2B, GRIN2C, GRIN2D, GRK6, GRM1, GRM2, GRM3, GRM4, GRM6, GRM8, GRPR, GSAP, GSK3B, GSR, GSTA1, GSTA2, GSTK1, GSTM1, GSTO1, GSTP1, GUSB, H1-0, HAGH, HAO1, HCAR2, HCAR3, HCK, HCN4, HCRTR1, HCRTR2, HDAC1, HDAC10, HDAC11, HDAC2, HDAC3, HDAC4, HDAC5, HDAC6, HDAC7, HDAC8, HDAC9, HEXA, HEXB, HGFAC, HIF1A, HIF1AN, HK1, HK2, HKDC1, HLA-A, HMGB1, HMGCR, HMOX1, HNF4A, HPGDS, HPN, HPRT1, HPSE, HRAS, HRH2, HRH4, HSD11B2, HSD17B1, HSD17B14, HSD17B2, HSD17B3, HSP90AA1, HSP90B1, HSPA1A, HSPA5, HSPD1, HSPE1, HTR1A, HTR1B, HTR1D, HTR1E, HTR1F, HTR2A, HTR2B, HTR2C, HTR4, HTR5A, HTR6, HTT, IARS1, ICMT, IDE, IDO1, IGF1R, IGF2R, IGFBP1, IGFBP2, IGFBP3, IGFBP4, IGFBP5, IGFBP6, IKBKG, IL1B, IL2, IL2RA, IL6, IL6ST, IMPDH1, IMPDH2, INSR, ITGA2, ITGA2B, ITGA4, ITGA5, ITGAV, ITGB1, ITGB3, ITGB5, ITGB7, ITGB8, JUN, KAT2A, KAT2B, KAT8, KCNA1, KCNA2, KCNA3, KCNA5, KCNB1, KCND3, KCNJ11, KCNK3, KCNK9, KCNMA1, KCNN4, KCNQ2, KDM1A, KDM2A, KDM2B, KDM3A, KDM4A, KDM4B, KDM4C, KDM4D, KDM4E, KDM5A, KDM5B, KDM5C, KDM6B, KDM7A, KDR, KEAP1, KIF11, KIF20A, KIF20B, KISS1R, KLF5, KLK1, KLK14, KLK2, KLK3, KLK4, KLK5, KLK6, KLK7, KLK8, KLKB1, KMO, KYAT3, KYNU, L3MBTL3, LANCL2, LAP3, LARS1, LCK, LDHA, LDHB, LDLR, LGALS1, LGALS3, LGALS4, LGALS8, LGALS9, LGMN, LHCGR, LIG1, LIPA, LNPEP, LOX, LOXL2, LOXL3, LOXL4, LPAR1, LPAR2, LPAR3, LPAR4, LPAR5, LPAR6, LPL, LRP6, LTA4H, LTB4R, LTB4R2, LY96, LYPLA1, LYPLA2, MAG, MAGI3, MAK, MAOA, MAOB, MAP2K1, MAP2K6, MAP2K7, MAP3K7, MAPK1, MAPK14, MAPK8, MAPK9, MAPT, MARS1, MAX, MB, MBOAT4, MBTD1, MC1R, MC3R, MC4R, MC5R, MCL1, MDH1, MDH2, MDM4, ME1, MEP1B, MET, METAP1, METAP2, MGAM, MGLL, MIF, MITF, MLYCD, MME, MMEL1, MMP1, MMP10, MMP11, MMP12, MMP13, MMP14, MMP15, MMP16, MMP17, MMP2, MMP25, MMP26, MMP3, MMP7, MMP8, MMP9, MNAT1, MPEG1, MPG, MPL, MPO, MT-ND1, MT-ND2, MT-ND3, MT-ND4, MT-ND4L, MT-ND5, MT-ND6, MTHFD2, MTNR1A, MTNR1B, MTR, MVD, MYLK, MYOC, NAAA, NAALAD2, NAE1, NAMPT, NCEH1, NCOA1, NCOR1, NCOR2, NCSTN, NDUFA1, NDUFA10, NDUFA11, NDUFA12, NDUFA13, NDUFA2, NDUFA3, NDUFA5, NDUFA6, NDUFA7, NDUFA8, NDUFA9, NDUFAB1, NDUFAF1, NDUFAF2, NDUFAF3, NDUFAF4, NDUFB1, NDUFB10, NDUFB11, NDUFB2, NDUFB3, NDUFB4, NDUFB5, NDUFB6, NDUFB7, NDUFB8, NDUFB9, NDUFC1, NDUFC2, NDUFS1, NDUFS2, NDUFS3, NDUFS4, NDUFS5, NDUFS6, NDUFS7, NDUFS8, NDUFV1, NDUFV2, NDUFV3, NEK2, NEK6, NEU3, NFE2L2, NFKB1, NGFR, NLRP1, NLRP3, NMBR, NMUR1, NMUR2, NOD1, NOD2, NOS1, NOS2, NOS3, NOX1, NOX4, NPC1, NPC1L1, NPEPPS, NPFFR1, NPFFR2, NPPA, NPR1, NPR3, NPY1R, NPY4R, NPY5R, NQO1, NQO2, NR0B1, NR0B2, NR1H2, NR1H3, NR1H4, NR3C1, NR3C2, NR4A1, NR4A2, NR5A1, NSD2, NTSR1, NUAK1, ODC1, OGA, OPRD1, OPRK1, OPRM1, OTC, OXER1, P2RX1, P2RX4, P2RY10, P2RY12, P2RY14, P4HA1, P4HB, P4HTM, PADI1, PADI2, PADI3, PADI4, PADI6, PAFAH1B2, PAK1, PAK4, PAM, PAOX, PARP1, PARP10, PARP12, PARP14, PARP15, PARP16, PARP3, PARP4, PASK, PCNA, PCSK1, PCSK2, PCSK5, PCSK6, PCSK7, PDCD4, PDE4B, PDE4D, PDE5A, PDE6A, PDGFRA, PDK1, PDK3, PDK4, PEPD, PFKFB3, PFKFB4, PGAM1, PGD, PGF, PGGT1B, PHF8, PHGDH, PHLPP2, PI4KA, PIK3C2A, PIK3CG, PIK3R1, PIM1, PIM3, PIN1, PIN4, PIP5K1C, PIR, PKM, PKN1, PLA2G10, PLA2G1B, PLA2G2A, PLA2G2C, PLA2G2D, PLA2G2E, PLA2G2F, PLA2G4A, PLA2G4B, PLA2G5, PLA2G7, PLAA, PLAT, PLAU, PLAUR, PLCG1, PLCG2, PLEC, PLG, PNP, PNPO, POLA1, POLB, POLH, POLI, POLK, POLL, POLM, PON1, PPARA, PPARD, PPARG, PPIA, PPIB, PPID, PPIG, PPM1B, PREP, PRKAA1, PRKAA2, PRKAB1, PRKAB2, PRKAG1, PRKCA, PRKCB, PRKCE, PRKCG, PRKCH, PRKD1, PRKD2, PRKG2, PRKX, PRNP, PRSS1, PRSS3, PRSS8, PRTN3, PSEN1, PSEN2, PSENEN, PSMA1, PSMA2, PSMA3, PSMA4, PSMA5, PSMA6, PSMA7, PSMA8, PSMB1, PSMB10, PSMB11, PSMB2, PSMB3, PSMB4, PSMB5, PSMB6, PSMB7, PSMB8, PSMB9, PSMD14, PTAFR, PTGDR2, PTGER1, PTGER2, PTGER3, PTGER4, PTGES, PTGFR, PTGIR, PTGS1, PTGS2, PTK2, PTPN1, PTPN11, PTPN12, PTPN13, PTPN2, PTPN22, PTPN6, PTPN7, PTPN9, PTPRA, PTPRB, PTPRC, PTPRF, PTPRG, PTPRS, PYGB, PYGL, PYGM, QDPR, QPCTL, QRFPR, QTRT1, RAD51, RAPGEF4, RARA, RARB, RARG, RASGRP1, RBP4, RCE1, RCOR3, RELA, REN, RGS8, RHOA, RIPK1, RNASEH1, RNPEP, RORA, RPA1, RPS27, RPS6KA3, RPS6KA4, RPS6KB2, RRM1, RUVBL1, RXFP2, RXRA, RXRB, RXRG, S100B, S1PR1, S1PR2, S1PR3, S1PR4, S1PR5, SCN2A, SCN4A, SCN5A, SCNN1A, SELE, SELL, SELP, SENP1, SENP6, SENP7, SENP8, SERPINA6, SERPINC1, SERPINE1, SGK1, SGK2, SGMS2, SHBG, SHC1, SHH, SI, SIGMAR1, SIRT1, SIRT2, SIRT3, SIRT5, SLC10A1, SLC10A2, SLC12A2, SLC13A2, SLC13A3, SLC13A5, SLC15A1, SLC15A2, SLC16A3, SLC18A2, SLC18A3, SLC19A1, SLC1A1, SLC1A2, SLC1A3, SLC1A5, SLC22A1, SLC22A12, SLC22A3, SLC22A6, SLC22A8, SLC25A20, SLC28A3, SLC2A1, SLC2A4, SLC37A4, SLC46A1, SLC47A1, SLC47A2, SLC5A1, SLC5A2, SLC5A4, SLC6A11, SLC6A12, SLC6A2, SLC6A3, SLC6A4, SLC6A5, SLC6A7, SLC7A11, SLC7A5, SLC8A1, SLC8B1, SLC9A1, SLCO1B1, SLCO2A1, SLCO4C1, SMAD3, SMARCA2, SMPD2, SNCA, SOAT1, SPHK1, SPPL2A, SPR, SPSB2, SPTLC1, SPTLC2, SRD5A1, SRD5A2, SREBF2, SSTR1, SSTR2, SSTR3, SSTR4, SSTR5, ST14, ST3GAL1, ST3GAL3, ST6GAL1, STAMBP, STAT1, STAT3, STAT6, STK11, STK17B, STK3, STK32A, STS, SYK, TAAR1, TAAR5, TAB1, TACR1, TACR2, TACR3, TAOK3, TAS1R1, TAS2R14, TAS2R31, TBXA2R, TBXAS1, TCF4, TDO2, TDP1, TDP2, TERT, TGM2, TH, THRA, THRB, TLR1, TLR2, TLR4, TLR8, TLR9, TMEM97, TMPRSS11D, TMPRSS15, TMPRSS6, TNFRSF1A, TNKS, TNKS2, TNNC1, TNNI3, TNNT2, TOP1, TOP2A, TPH1, TPH2, TPMT, TPSAB1, TRHDE, TRPM2, TRPM5, TRPM8, TRPV1, TSPO, TTR, TUBB1, TXNRD1, TYMS, TYR, UBA1, UCHL1, UGT2B7, UMPS, UQCRB, USP4, USP5, UTS2R, VDR, VEGFA, VHL, VIPR2, VRK2, WEE1, XDH, XIAP, XPNPEP1, XPNPEP2, XPO1, YARS1, YWHAG
Column: 41598_2023_38444_MOESM1_ESM.xlsx-Sheet1-Unnamed_11
Caption: that metabolites could act on were predicted via the SEA and STP databases (Tables **S1**)  Supplementary Table S1

Paper: PMC10336060 (part 1 of 2)
